Paper: PMC4028079 (part 1 of 4)
Source: Rummagene, which extracts columns of genes from supplementary tables. Genes are given as human symbols even where the study used another organism, and not in the table's order.

Column: 12864_2013_7037_MOESM1_ESM.xlsx-GWA_replication_dataset-Approved_Symbol; 12864_2013_7037_MOESM1_ESM.xlsx-GWA_replication_dataset-HGNC_ID
Caption: Further, for the GWA dataset, **1**  Additional file 1: AD GWA and GWE replication datasets. The file contains the list of 294 genes from AD GWA replication dataset (Boada et al.) and list of 182 genes from AD GWE replication dataset (Webster et al., GEO:GSE15222). (XLSX 56 KB)
Genes (292): ABCA1, ABTB2, ADAM30, ADAMTS9, ADCYAP1, ADD2, AKR1C4, ANAPC10, ANK2, ANK3, ANKHD1, ANKIB1, ANKRD31, ANKRD50, ANKRD9, ASB7, ASIC2, AVPI1, BABAM2, BARD1, BBOX1, BCAM, BCL3, BCL6, BICC1, BICD2, BIN1, BLNK, BLOC1S3, BMP2, BMPER, BTNL2, C1QTNF1, CAMK1G, CAMTA1, CBLN4, CCDC102B, CCDC34, CCDC6, CD86, CD96, CDH4, CDH7, CDH9, CELF4, CEP120, CERS3, CHRNA9, CLEC14A, CLPTM1, CLU, CNNM2, CNTNAP2, COL19A1, COL3A1, COL5A2, COX6B1, CPA6, CPPED1, CR1, CR2, CRBN, CRTAC1, CSMD1, CSNK1G3, CYP11A1, CYP27C1, DAB1, DACH1, DCAF13, DISC1, DKK2, DLEU7, DMAC1, DNAH6, DNAJC11, DSC3, DTWD2, DUSP8, EDEM1, EDIL3, EPHA7, ERC1, ERC2, ETF1, EXOC3L2, FAM76B, FANCD2, FBP1, FBXO33, FCRL1, FERD3L, FLRT2, FSTL5, GAB2, GADL1, GALNT14, GCFC2, GCOM1, GCSAM, GDF10, GJB5, GLP2R, GNG7, GPR12, GRIK3, GRIN2B, GRM7, GSX1, HAND1, HCN4, HDDC2, HEATR3, HEATR5B, HLA-DQA1, HLA-DQA2, HNRNPD, HS3ST3B1, HS3ST4, ICE1, ICOSLG, IFI6, INPP4B, IPO5, IQCH, ISM1, JAKMIP2, JMJD1C, KCNIP4, KCNMB2, KCTD16, KHDRBS3, KRT31, KRT33A, KRT34, KRTAP4-2, KRTAP9-1, L3MBTL2, LGSN, LHFPL6, LRATD1, LRFN5, LRGUK, LRP1B, LRRN3, LRRTM4, MAF, MAGOHB, MBNL1, MCPH1, ME1, MEOX2, METTL4, MICAL3, MICB, MINDY3, MMD, MPP7, MRPL58, MS4A4A, MS4A4E, MS4A6A, MT4, MYC, MYO16, MYO1D, MZT1, NALF1, NARS2, NAV1, NDUFAF2, NECTIN2, NECTIN3, NEDD9, NEGR1, NHLRC3, NIPAL1, NKAIN2, NKX6-1, NOX5, NRIP1, NTN1, OR52H1, PBLD, PDE6C, PDP1, PDX1, PGM1, PHB1, PICALM, PLOD1, POLR1F, POU5F1B, PPARG, PPP1R37, PRELID2, PREX2, PRICKLE2, PRKCB, PRKCH, PRKD3, PSMD1, PTCHD4, PTER, PTPRD, PVR, RALGAPA2, RANGAP1, RBFOX1, RBFOX2, RBM19, RBM38, RCOR1, RERE, RGPD4, RIMBP2, ROBO1, RUNX2, S100A10, SAMD12, SAMD4A, SAMD5, SASH1, SCARA3, SEL1L3, SEMA5A, SEMA7A, SETBP1, SFT2D2, SGCD, SGCZ, SINHCAF, SIPA1L2, SLC1A3, SLC24A4, SLC25A32, SLC4A4, SLC4A7, SLC6A2, SLCO1B1, SLCO4C1, SMOC2, SNAP25, SNAPC1, SND1, SNX29, SOCS5, SORCS1, SOX11, SPECC1, SPINT4, SPP2, SRA1, SRGAP2B, SRGAP2C, ST6GAL2, STOX1, SUCLG1, TAF3, TAFA2, TAFA5, TAS2R41, TASP1, TBC1D32, TBC1D4, TBX5, TCERG1L, TENM2, TET1, TIAM1, TLR4, TM9SF2, TMEM100, TMEM132B, TMEM63C, TOMM40, TOX2, TRAPPC6A, TRIB2, TRPC3, TRPV3, TSPYL5, TUBA3C, TXK, UHMK1, UNC5D, USP29, USP35, UTRN, VAV2, ZC3H7B, ZFHX4

Column: 12864_2013_7037_MOESM1_ESM.xlsx-GWE_replication_dataset-Approved_Symbol
Genes (182): A2ML1, ACAN, ADAMTS18, ADCYAP1, ANGPT2, ANO3, AP1S1, AP5B1, ASB17, BARHL1, BIK, BTNL9, C1R, C4B, CARTPT, CBLN1, CCDC116, CCDC125, CCDC57, CCK, CCNJL, CD1C, CDH15, CDH23, CDKL2, CDR2L, CHL1, CLDN8, CLN8, CMIP, COL8A2, CORT, CRH, CRTAM, CRYM, DDR1, DDX6, DEFB1, DGKB, DSG1, EN2, ENC1, EOMES, EZH2, FAM20A, FANCC, FAT2, FGF5, FLG, FOXJ1, FUT2, GABRA5, GALP, GBP2, GFM2, GLRX3, GPRC5A, GRP, GRTP1, HM13, HSPB3, ICAM5, IGF2, IL17RA, IL38, IL6ST, IQCH, IRF6, ITFG1, ITPRIPL2, JAML, KALRN, KCNV1, KLC4, KLK7, KLRG2, KRT18, KRT19, LAMC2, LATS2, LDHAL6A, LHX1, LRRC37A, LTF, MAB21L1, MATN3, MAVS, MIA, MKNK2, MRGPRF, MRGPRX2, MYZAP, NCALD, NECAB1, NELL1, NEUROD6, NFX1, NMU, NPTX2, NPY, NRDE2, NRIP2, NTF3, NUP58, OR2S2, OR52B6, OR7A5, PATJ, PBRM1, PCDH8, PCDHA12, PCDHGA1, PCSK1, PGM2L1, PHACTR3, PILRA, PKIB, PLK2, PMEPA1, PROX1, PSG4, PTPRE, RFLNB, RFX3, RGS4, RHOQ, RNF125, RNF13, ROBO2, RP1, RRAD, RSPO2, S100A12, S100A4, S100P, SCG2, SCGN, SCT, SEMA6A, SERINC3, SERPINA5, SERPINI1, SERTM1, SIGLEC11, SLC13A4, SLC26A2, SLC26A5, SLC27A1, SLC30A3, SLC47A2, SLC5A3, SLFNL1, SLN, SMIM43, SPINK6, SRGAP1, SRPK2, SST, SSTR3, STAU1, SVIL, SYNE2, TAC3, TBC1D23, TESPA1, TIFA, TLX3, TMPRSS3, TRIM51, UCP3, UNC5B, USP6, VGF, VIP, XAF1, YPEL2, ZBBX, ZIC1, ZNF264, ZNF326, ZNF556, ZNRF3

Column: 12864_2013_7037_MOESM1_ESM.xlsx-GWE_replication_dataset-HGNC_ID
Genes (181): A2ML1, ACAN, ADAMTS18, ADCYAP1, ANGPT2, ANO3, AP1S1, AP5B1, ASB17, BARHL1, BIK, BTNL9, C1R, C4B, CARTPT, CBLN1, CCDC116, CCDC125, CCDC57, CCK, CCNJL, CD1C, CDH15, CDH23, CDKL2, CDR2L, CHL1, CLDN8, CLN8, CMIP, COL8A2, CORT, CRH, CRTAM, CRYM, DDR1, DDX6, DEFB1, DGKB, DSG1, EN2, ENC1, EOMES, EZH2, FAM20A, FANCC, FAT2, FGF5, FLG, FOXJ1, FUT2, GABRA5, GALP, GBP2, GFM2, GLRX3, GPRC5A, GRP, GRTP1, HM13, HSPB3, ICAM5, IGF2, IL17RA, IL38, IL6ST, IQCH, IRF6, ITFG1, ITPRIPL2, JAML, KALRN, KCNV1, KLC4, KLK7, KLRG2, KRT18, KRT19, LAMC2, LATS2, LDHAL6A, LHX1, LRRC37A, LTF, MAB21L1, MATN3, MAVS, MIA, MKNK2, MRGPRF, MRGPRX2, MYZAP, NCALD, NECAB1, NELL1, NEUROD6, NFX1, NMU, NPTX2, NPY, NRDE2, NRIP2, NTF3, NUP58, OR2S2, OR52B6, OR7A5, PATJ, PBRM1, PCDH8, PCDHA12, PCDHGA1, PCSK1, PGM2L1, PHACTR3, PILRA, PKIB, PLK2, PMEPA1, PROX1, PSG4, PTPRE, RFLNB, RFX3, RGS4, RHOQ, RNF125, RNF13, ROBO2, RP1, RRAD, RSPO2, S100A12, S100A4, S100P, SCG2, SCGN, SCT, SEMA6A, SERINC3, SERPINA5, SERPINI1, SERTM1, SIGLEC11, SLC13A4, SLC26A2, SLC26A5, SLC27A1, SLC30A3, SLC47A2, SLC5A3, SLFNL1, SLN, SPINK6, SRGAP1, SRPK2, SST, SSTR3, STAU1, SVIL, SYNE2, TAC3, TBC1D23, TESPA1, TIFA, TLX3, TMPRSS3, TRIM51, UCP3, UNC5B, USP6, VGF, VIP, XAF1, YPEL2, ZBBX, ZIC1, ZNF264, ZNF326, ZNF556, ZNRF3

Column: 12864_2013_7037_MOESM4_ESM.xlsx-Additional_file-GWL-GWAS-GWE_EC
Caption: separately and obtained candidate genes specific in each brain region. We identified 25, 16, **4**  Additional file 4: List of overlapping genes from independent analysis of genes from 6 brain region separately with GWA and GWL datasets. The file contains the list of genes from three datasets, final overlapping 108 genes ranked by their cumulative rank score. (XLSX 11 KB)
Genes (25): ABCA1, ADK, AHR, AMPH, APOE, CREB5, DDR2, ECH1, ISYNA1, LPAR1, MRPL9, NEGR1, NUDT1, PIP5K1C, POLR2E, RAPGEF5, REEP6, RET, SDK1, SLC31A2, SNX8, SUCNR1, TREML2, TYK2, ZWINT

Column: 12864_2013_7037_MOESM4_ESM.xlsx-Additional_file-GWL-GWAS-GWE_EC_1
Genes (16): ACTB, AMPH, EGFR, ELMO1, GBP5, HIP1, IRAK1BP1, MAGI2, MRPL9, PAK4, PDE1C, POLR2E, RASEF, RPN1, TLE4, WHRN

Column: 12864_2013_7037_MOESM4_ESM.xlsx-Additional_file-GWL-GWAS-GWE_EC_2
Genes (39): ADAM28, ADRA1A, AMPH, AP5Z1, APOBEC2, ARMC3, ATP8B3, BMP5, CD33, CNN2, CRX, DLL3, ELL, ENGASE, ESCO2, ETFB, GBP5, HGF, ISYNA1, KIAA1217, KLK12, LRRC25, MRPL9, NME8, P2RY12, PAK4, PCDH15, POLR2E, RASEF, RGS16, RGS4, RXRG, SDK2, SFMBT2, SLC7A10, SUCNR1, SYK, TLE4, ZNF488

Column: 12864_2013_7037_MOESM4_ESM.xlsx-Additional_file-GWL-GWAS-GWE_EC_3
Genes (38): ACTB, AMPH, ATP5PD, CBX3, CDK1, CISD1, CREB5, CRX, DHDH, ELMO1, ELOVL4, FERD3L, FKBP8, GADD45G, GALNT17, ICA1, IPMK, MME, MRPL58, MRPL9, NFE2L3, NPVF, P2RY14, PCDH15, PLA2G4A, PTK2B, RADIL, RASEF, RGS4, RIMS1, RYR1, SH3BGRL2, SLC9A9, SULT2A1, TBC1D2, TLL2, ZNF488, ZNF559

Column: 12864_2013_7037_MOESM4_ESM.xlsx-Additional_file-GWL-GWAS-GWE_EC_4
Genes (27): ACTB, ADK, CD33, CDK1, CISD1, DLL3, ESCO2, HDAC9, ICA1, LMX1A, LSM5, MRPL58, NEGR1, NRP1, NUF2, OPN5, PTK2B, RET, RGS4, SFTPD, TLL2, TNFRSF21, UBE2D1, WARS2, ZNF488, ZNF559, ZWINT

Column: 12864_2013_7037_MOESM2_ESM.xlsx-GWAS-GWE-GWL_analysis-GWA
Caption: the three datasets resulted in the final set of 108 putative candidate genes (Figure **2**)  Additional file 2: Final list of AD genes from three data sets and final list of ranked 108 genes. The file contains the list of genes from three datasets, final overlapping 108 genes ranked by their cumulative rank score. (XLSX 385 KB)
Genes (1661): AACS, AADAC, AADAT, ABCA1, ABCA7, ABCB9, ABCE1, ABCG5, ABI3, ABLIM1, ABRACL, ABTB3, ACAD10, ACADL, ACER2, ACOXL, ACP1, ACP2, ACP6, ACSM2B, ACTB, ADA2, ADAM10, ADAM22, ADAM28, ADAM30, ADAMTS1, ADAMTS14, ADAMTS2, ADAMTS20, ADAMTS3, ADAMTS5, ADAMTSL3, ADCY3, ADCY8, ADGB, ADGRB3, ADGRD1, ADGRE2, ADGRF4, ADGRL3, ADH1B, ADIPOQ, ADK, ADRA1A, ADRA2A, ADSS2, AEBP2, AFG1L, AGBL1, AGBL2, AGMO, AGPAT4, AHR, AHRR, AJAP1, AKAP13, AKAP6, AKAP7, AKR1B1, AKR1B10, AKR1E2, ALCAM, ALDH4A1, ALKAL2, ALKBH8, ALPG, ALPK2, ALPK3, ALX4, AMIGO2, AMPH, ANAPC1, ANAPC4, ANGPT1, ANK3, ANKH, ANKHD1, ANKHD1-EIF4EBP3, ANKIB1, ANKRD11, ANKRD33B, ANKRD36C, ANKRD50, ANTXR1, ANXA6, AP1B1, AP1S1, AP2A2, AP3B1, AP4E1, AP5Z1, APOA4, APOA5, APOBEC2, APOE, APOH, APP, AREL1, ARFGEF1, ARG1, ARHGAP1, ARHGAP44, ARHGAP45, ARHGAP8, ARHGDIB, ARHGEF28, ARHGEF3, ARHGEF7, ARID1B, ARL4A, ARMC3, ARMC7, ART3, ASB1, ASB3, ASB7, ASIC2, ASPHD1, ATF3, ATG5, ATOSA, ATP10A, ATP10B, ATP10D, ATP5PD, ATP8B1, ATP8B3, ATP8B4, ATP9B, ATXN1, AUH, AUTS2, AVEN, AVL9, AXIN1, AXIN2, B4GALNT2, BAG5, BAG6, BAMBI, BANF2, BANK1, BATF3, BAZ1A, BBS9, BBX, BCAS1, BCKDK, BCL2L14, BCL9L, BEST1, BFSP1, BHLHE40, BICC1, BIN1, BLID, BLK, BLM, BLMH, BLTP1, BMP2, BMP4, BMP5, BMP8B, BMS1, BOD1, BPHL, BPNT2, BSPH1, BSPRY, BST1, BTBD16, BTN3A1, BTNL2, BUD13, C1QTNF4, C1RL, C1S, CA12, CAAP1, CACNA1C, CACNA1D, CACNA1G, CACNA1S, CACNA2D3, CADM1, CADPS, CADPS2, CALCRL, CAMK4, CAMKK2, CAMTA2, CANX, CARMIL1, CARNS1, CARTPT, CASS4, CAT, CATSPERB, CAV1, CAV2, CBLN1, CBLN2, CBLN4, CBX3, CCDC102B, CCDC112, CCDC15, CCDC158, CCDC170, CCDC25, CCDC3, CCDC54, CCDC6, CCDC71L, CCDC83, CCL25, CCN1, CCNB2, CCND1, CCNE2, CCNG1, CCNT1, CCNY, CCSER1, CCT6B, CD200R1, CD2AP, CD33, CD38, CD46, CD82, CD8B, CDC50B, CDC73, CDCA4, CDCA7L, CDCP1, CDH11, CDH13, CDH17, CDH19, CDH4, CDH5, CDH7, CDHR3, CDK1, CDK6, CDKAL1, CDO1, CDR2L, CEBPZ, CEL, CELF1, CELF2, CELF4, CELSR1, CEMIP, CENPC, CENPO, CENPP, CEP164, CETN1, CFH, CHD1, CHID1, CHL1, CHRM3, CHRNA2, CHRNA9, CHRNE, CHST15, CHST2, CIAO2A, CILP, CISD1, CKAP2, CKAP5, CLCC1, CLEC16A, CLEC2L, CLEC3B, CLN8, CLPB, CLU, CLVS1, CMIP, CMTM7, CNGB1, CNMD, CNN2, CNOT4, CNOT6, CNPY4, CNST, CNTFR, CNTN5, CNTNAP2, CNTNAP5, COG4, COG6, COL23A1, COL24A1, COL25A1, COL6A3, COLEC12, COMMD1, COPS2, COPZ1, CORIN, COX7A2L, CPA6, CPE, CPM, CPPED1, CPQ, CPSF2, CR1, CR1L, CR2, CREB5, CREG2, CRH, CRMP1, CRTC3, CRX, CRY2, CRYBB3, CSF3R, CSGALNACT1, CSMD1, CSMD2, CSMD3, CSNK1A1, CSNK1G1, CST11, CST8, CSTF1, CTIF, CTNNA2, CTRB1, CTTNBP2, CUL1, CUX1, CUX2, CWF19L2, CXCL10, CXCL11, CYB561, CYP26B1, CYP27C1, CYP4A22, CYP4Z1, CYSTM1, CYTH3, CYYR1, DACH1, DAOA, DAPK1, DAPK2, DBH, DCC, DCD, DCT, DDAH1, DDB2, DDHD1, DDR2, DDX41, DECR2, DEFA3, DES, DEXI, DHDH, DHX40, DIAPH1, DIAPH3, DIP2C, DIS3L2, DISC1, DLC1, DLEU7, DLG2, DLGAP2, DLL3, DLST, DMAC1, DMRT2, DMRTB1, DMTF1, DNAAF11, DNAH11, DNAH17, DNAH3, DNAH5, DNAI4, DNAJB13, DNAJB6, DNAJC5B, DND1, DNTT, DOCK4, DOCK8, DOK5, DPP6, DPY19L1, DRD1, DSC3, DSEL, DSG2, DTNA, DTNB, DTWD1, DTWD2, DTX1, DUSP6, DYRK2, DYRK3, DYSF, E2F3, EBF3, ECH1, ECHDC3, EDNRA, EFCAB13, EFEMP1, EFHD2, EFR3A, EGFR, EGLN3, EIF4E3, ELAVL1, ELF5, ELL, ELMO1, ELOVL4, EML4, EML5, EML6, EMX2, ENC1, ENDOD1, ENGASE, ENO3, ENPP7, EP300, EPAS1, EPHA1, EPHA4, EPHX2, EPS15, ERBIN, ERCC6L2, ERG, ERO1A, ERO1B, ESCO2, ESD, ESPN, ESRRG, ETF1, ETFB, ETS1, ETV6, EXO1, EXOC2, EYA1, EYS, F13A1, FA2H, FABP5, FADD, FAM114A1, FAM117B, FAM133B, FAM135A, FAM135B, FAM180B, FAM184A, FAM193B, FAM20C, FAM220A, FAM227B, FAT4, FBXL14, FBXL17, FBXO15, FBXO8, FBXW7, FCF1, FER, FERD3L, FERMT2, FGD4, FGF1, FGF18, FGF7, FGF9, FHAD1, FHIT, FHL2, FIG4, FKBP1A, FKBP8, FKBP9, FKBPL, FLT1, FMN1, FMO1, FN1, FNBP4, FNDC1, FOCAD, FOXC1, FOXN3, FOXO3, FPR1, FRG1, FRMD4B, FRMD6, FSCN1, FSHB, FSHR, FSIP2, FST, FSTL5, FTO, FURIN, FUS, FUT8, GABRB2, GABRB3, GADD45G, GAK, GAL3ST4, GALC, GALK2, GALNT15, GALNT17, GALNT18, GALP, GAS7, GASK1B, GATB, GBP1, GBP3, GBP5, GBP6, GDF3, GFPT2, GGT5, GJA5, GJD4, GLI3, GLIPR2, GLIS3, GLP2R, GLRX3, GLT8D2, GNG4, GNPNAT1, GOLGA5, GOLIM4, GP1BA, GP6, GPAM, GPATCH2L, GPHB5, GPR12, GPR137B, GPR139, GPR141, GPR176, GPR39, GPR87, GPRC5B, GRAMD4, GRHL2, GRIA1, GRIA2, GRIA4, GRID2, GRIK2, GRIN2A, GRK7, GRM1, GRM3, GRM8, GTF3A, GTF3C5, GTPBP8, GUCA1B, GUCY1B1, GUCY2C, H1-0, H2BC15, H2BC17, H3C12, H4C13, H4C16, HAAO, HACL1, HARS1, HARS2, HAUS4, HBE1, HBEGF, HDAC2, HDAC9, HDDC2, HECTD4, HEPACAM, HGF, HID1, HIP1, HIVEP1, HLA-A, HLA-B, HLA-C, HLA-DOB, HLA-DQA1, HLA-DQA2, HLA-DQB1, HLA-DQB2, HLA-DRA, HLA-DRB1, HLA-DRB3, HLA-DRB4, HLA-DRB5, HLCS, HLX, HMBOX1, HMGN3, HNRNPA2B1, HOXD1, HPD, HS3ST1, HS3ST3B1, HSP90B1, HSPA9, HTR1B, HTR2A, HUNK, HYDIN, ICA1, ICE1, ID4, IDUA, IFNA1, IFNA14, IFNA8, IFT43, IGF1R, IGH, IGIP, IGL, IGSF11, IK, IL10, IL15, IL15RA, IL17RD, IL19, IL2RA, IL34, INHBE, INPP4B, INPP5D, INPP5K, INSC, INTS10, IPMK, IQCK, IQGAP2, IRAK1BP1, IRF2BP2, IRX3, IRX6, ISG20, ISX, ISYNA1, ITGB3, ITGBL1, ITPR1, ITSN2, IZUMO3, JADE2, JMJD7-PLA2G4B, KANK4, KANSL1, KANSL1L, KANSL2, KATNBL1, KATNIP, KBTBD2, KBTBD4, KBTBD8, KCNA4, KCNB2, KCNG3, KCNH8, KCNIP1, KCNK10, KCNMB2, KCNT2, KCTD12, KCTD16, KCTD2, KDM2A, KIAA1143, KIAA1217, KIAA1671, KIF13B, KIF15, KIF1C, KIF21B, KIF24, KITLG, KLF6, KLF7, KLHL25, KLK12, KLRC1, KLRC2, KLRC3, KLRC4, KMT2C, KNOP1, KPNA7, KPNB1, KRT3, KRT4, L3MBTL1, L3MBTL2, L3MBTL4, LACTB, LACTB2, LAMTOR4, LAPTM5, LARGE1, LARP4B, LCORL, LDB2, LELP1, LGR5, LHX3, LIG4, LILRB4, LINGO2, LINS1, LIPC, LIPG, LIPK, LIPM, LIPN, LMO4, LMTK2, LMX1A, LNX2, LPAR1, LPAR5, LPCAT3, LRATD1, LRATD2, LRFN2, LRGUK, LRIG1, LRP1B, LRP4, LRRC25, LRRC32, LRRC37A, LRRC52, LRRC8B, LRRC8C, LRRC8D, LRRK2, LRRN2, LRRTM4, LSM5, LSMEM1, LTBP2, LTC4S, LUZP2, LY6G5B, LY6G5C, MADD, MAF, MAFK, MAGI2, MAGOHB, MAMDC2, MAML1, MAP10, MAP1B, MAP3K2, MAP4K5, MAPK1, MAPK10, MAPK14, MAPKAP1, MAPKAPK2, MAPRE2, MAPT, MARCHF1, MARCHF2, MARCHF4, MARK2, MAT1A, MATN1, MBNL1, MBP, MC2R, MCEE, MCFD2, MCM7, MCPH1, MED12L, MED13L, MED30, MED4, MEF2C, MEGF10, MEGF11, METAP1D, MEX3B, MFSD2A, MGA, MGAT4B, MGAT5, MGMT, MICA, MICAL3, MICB, MIER1, MIGA1, MINAR1, MINDY2, MINK1, MIS18A, MITF, MKLN1, MLPH, MME, MMP10, MN1, MNS1, MOGAT3, MON1B, MORN1, MOS, MPND, MRGPRF, MROH1, MRPL16, MRPL42, MRPL58, MRPL9, MS4A2, MS4A3, MS4A4A, MS4A4E, MS4A6A, MS4A6E, MSH5, MSI2, MTAP, MTCH2, MTCL1, MTDH, MTIF3, MTMR11, MTSS2, MUC19, MUC21, MUC22, MUCL1, MVB12B, MYBPC3, MYC, MYCL, MYEOV, MYO16, MYO1B, MYO5C, MYOCD, MYOM2, MYRFL, MYT1L, N4BP2, N4BP3, NAA40, NALF1, NAMPT, NAV1, NAV2, NAV3, NCAM1, NCOA1, NCS1, NDN, NDUFA12, NDUFA9, NDUFAF6, NDUFAF7, NDUFS3, NDUFS4, NECAB1, NEDD1, NEDD9, NEGR1, NEK3, NEU3, NFASC, NFATC1, NFE2, NFE2L3, NFIB, NFYA, NGEF, NGFR, NID1, NKX2-6, NLRP13, NLRP2, NLRP4, NLRP7, NME8, NOB1, NODAL, NOTCH4, NOVA1, NPAP1, NPBWR1, NPEPPS, NPHP4, NPS, NPSR1, NPTX2, NPVF, NQO1, NR1H3, NR2E1, NRG1, NRG2, NRN1, NRP1, NRP2, NRXN1, NRXN3, NSF, NSL1, NTM, NTRK3, NUDT1, NUDT15, NUF2, NUP160, NUP210, NUP88, NWD2, NYAP1, NYAP2, NYNRIN, OAS1, OAS2, OAS3, OAT, OLIG2, ONECUT2, OPN5, OR10K2, OR10V1, OR2AJ1, OR2B2, OR2L13, OR2T8, OR2W3, OR51B4, OR52E2, OSBPL10, OSBPL1A, OSBPL9, OSER1, OSM, OSTF1, OSTN, OTOA, OTUD7B, OTULIN, OTULINL, P2RY1, P2RY12, P2RY14, PAAF1, PABPC1, PACSIN3, PAGR1, PAIP2B, PAK4, PALM2AKAP2, PAPSS1, PARD3B, PARP16, PATL1, PAX3, PAX7, PAX8, PBK, PBX3, PCDH10, PCDH15, PCDH20, PCDH9, PCDHA1, PCDHA2, PCDHA3, PCDHA4, PCDHA6, PCLAF, PCMTD2, PCSK5, PDE11A, PDE1A, PDE1C, PDE4B, PDE4D, PDPR, PDS5A, PDZD2, PDZD9, PEX2, PFDN1, PFKFB3, PFKP, PGBD4, PGF, PHACTR1, PHACTR2, PHB1, PHF2, PHF21B, PHIP, PHKB, PHOSPHO1, PHOX2B, PHTF2, PICALM, PIEZO2, PIK3C2G, PILRA, PILRB, PINX1, PIP4K2A, PIP4P2, PIP5K1C, PITPNA, PITPNC1, PITPNM1, PITRM1, PIWIL4, PKD1L2, PKIA, PKN2, PKNOX2, PKP2, PLA2G4A, PLAG1, PLAGL1, PLCB4, PLCG2, PLCH1, PLCL1, PLCL2, PLD2, PLD5, PLEKHA1, PLEKHF2, PLSCR5, PMP2, POC1B, PODXL, POLR1F, POLR2E, POLR2L, POU4F2, POU5F1B, PPFIA1, PPFIA2, PPIB, PPM1H, PPP1R14C, PPP1R16B, PPP1R1C, PPP1R35, PPP4R1, PPP4R2, PRDM1, PRDM2, PRICKLE2, PRIM2, PRKAG2, PRKCA, PRKCB, PRKCH, PRKD1, PRKD2, PRKD3, PRKN, PRLR, PROX1, PROX2, PRR13, PRRT1, PRSS36, PRUNE2, PSMA3, PSMA4, PSMC3, PSMC6, PSORS1C2, PTCH1, PTEN, PTK2B, PTPMT1, PTPN11, PTPN12, PTPN13, PTPN21, PTPRA, PTPRD, PTPRJ, PTPRM, PTPRN2, PTPRS, PTPRT, PTPRU, PTRHD1, PURA, PVRIG, PXYLP1, PYDC2, QPCT, RAB11FIP2, RAB11FIP3, RAB32, RAB3IL1, RAB44, RAB7A, RABEP1, RAC1, RADIL, RAI14, RAN, RAP1GAP2, RAPGEF2, RAPGEF5, RAPSN, RARG, RASA3, RASEF, RASGEF1C, RASGRP3, RASL11A, RASSF5, RAVER1, RBBP9, RBFOX1, RBFOX3, RBM19, RBMS1, RBMS3, RBPJ, RBX1, RCHY1, RCOR2, RDH13, RECK, REEP6, REPS1, RERE, RET, RFC5, RFPL1, RFPL3, RFTN1, RFX3, RGMA, RGS16, RGS4, RGS5, RGS6, RGS9, RHOD, RHOF, RHOH, RHOU, RIC8B, RIMS1, RIMS3, RNASE2, RNASEL, RNASET2, RNF111, RNF114, RNF216, RNF43, ROBO1, RORA, RORB, RPH3A, RPN1, RPP21, RPS20, RPS6KL1, RRBP1, RRP15, RRS1, RSBN1L, RTF2, RTN1, RTTN, RUNDC3A, RXFP1, RXRA, RXRG, RYR1, RYR3, SALL1, SAP18, SATB2, SAXO2, SC5D, SCARA3, SCARB1, SCCPDH, SCFD1, SCG5, SCIMP, SCN2A, SCN2B, SCN4A, SCRN3, SDC2, SDC3, SDF2L1, SDHB, SDK1, SDK2, SEC16B, SECISBP2L, SEMA4D, SEMA5A, SEMA6D, SEPTIN3, SERAC1, SERBP1, SERPINA1, SERPINB5, SERPINI1, SETD1B, SFMBT2, SFTPD, SGCZ, SGF29, SGK1, SGMS2, SGTB, SH2D4B, SH3BGR, SH3BGRL2, SH3GL3, SH3PXD2A, SH3YL1, SHANK2, SHISA6, SHOC2, SHROOM3, SIGLEC15, SIGLECL1, SIM1, SIPA1L1, SIPA1L2, SLC10A5, SLC10A6, SLC10A7, SLC13A3, SLC14A1, SLC16A5, SLC1A3, SLC1A4, SLC22A2, SLC22A3, SLC23A2, SLC24A2, SLC24A3, SLC24A4, SLC25A29, SLC27A2, SLC2A11, SLC2A12, SLC2A13, SLC30A8, SLC31A1, SLC31A2, SLC35B4, SLC35C1, SLC35D1, SLC35F2, SLC35G4, SLC37A1, SLC38A4, SLC38A6, SLC39A13, SLC43A2, SLC45A3, SLC4A1, SLC4A4, SLC4A9, SLC52A1, SLC61A1, SLC6A2, SLC7A10, SLC9A1, SLC9A3, SLC9A8, SLC9A9, SLIT2, SMARCA2, SMARCB1, SMOC2, SMOX, SMPDL3B, SMUG1, SMYD3, SNAI1, SNX1, SNX13, SNX19, SNX24, SNX29, SNX3, SNX31, SNX5, SNX7, SNX8, SOCS1, SOCS6, SORCS3, SORL1, SOX1, SOX5, SOX6, SOX7, SP7, SPACA3, SPACA7, SPAG16, SPAG17, SPAG6, SPATA16, SPATA17, SPATA2, SPATA7, SPATS1, SPI1, SPPL2A, SPPL2C, SPRR2E, SPRR2F, SPRR2G, SPRY4, SPTSSA, SQOR, SQSTM1, SRA1, SRC, SREBF2, SRGAP3, SRRM4, SSBP4, ST3GAL1, ST6GAL1, ST6GALNAC3, ST8SIA3, STAC3, STAG3, STARD9, STAT4, STBD1, STC1, STK3, STK32B, STMN4, STX1B, STX3, STX4, STYK1, STYX, SUCLA2, SUCLG2, SUCNR1, SUDS3, SUGT1, SULT2A1, SUPT4H1, SVOP, SYK, SYNE1, SYNE2, SYNPR, SYPL1, SYT1, SYT2, SYTL2, TAB2, TADA2B, TAF6, TAFA2, TAFA5, TANC2, TAS2R1, TAS2R41, TAS2R60, TASOR, TATDN3, TBATA, TBC1D1, TBC1D2, TBC1D22A, TBC1D32, TBC1D7, TBCD, TBP, TBPL2, TBX3, TBX5, TC2N, TCERG1L, TDG, TEAD1, TEAD4, TEK, TENM2, TENT5B, TERT, TES, TESPA1, TET2, TG, TGDS, THADA, THRA, THSD1, THSD7A, THSD7B, TIAM2, TICAM2, TLE1, TLE3, TLE4, TLL2, TLN2, TLR5, TM4SF20, TMC3, TMED3, TMED7, TMED9, TMEM106B, TMEM116, TMEM117, TMEM120B, TMEM132B, TMEM132C, TMEM132D, TMEM132E, TMEM168, TMEM184A, TMEM259, TMEM37, TMEM42, TMEM54, TMEM71, TMPRSS11A, TMPRSS11B, TMPRSS11F, TMPRSS15, TMTC3, TNFRSF21, TNFRSF8, TNFSF18, TNXB, TOM1L1, TOM1L2, TP53I11, TP53INP1, TP63, TPCN2, TPM1, TRA, TRAM1, TREM2, TREML2, TREML4, TRIB2, TRIM29, TRIM5, TRIM63, TRIO, TRIOBP, TRIP12, TRIP4, TRIQK, TRIT1, TRMT61A, TRPC3, TRPC4, TRPM3, TRPM6, TRPM7, TRPS1, TSHZ2, TSHZ3, TSNARE1, TSPAN18, TSPAN4, TSPAN5, TSPOAP1, TSPYL5, TTC23L, TTC8, TTI1, TUBB2A, TUSC1, TVP23C, TVP23C-CDRT4, TWIST2, TYK2, UACA, UAP1, UBA6, UBE2D1, UBE2E1, UBE2E2, UBE2L3, UBE2QL1, UBE2V1, UBE3A, UBR5, UFM1, UNC13C, UNC5CL, USP10, USP15, USP24, USP3, USP33, USP44, USP50, USP6, USP6NL, USP8, UTP18, VAC14, VARS1, VAV2, VAV3, VEZT, VGLL4, VIT, VPS13B, VPS13C, VPS13D, VPS36, VPS4B, VSTM2L, WAC, WARS2, WBP2NL, WDR26, WDR27, WDR36, WDR47, WDR5, WDR55, WEE1, WFDC10A, WFDC6, WHRN, WNT4, WNT5A, WT1, WWC2, WWOX, XKR8, XKR9, XPO4, XRCC5, XXYLT1, XYLT1, XYLT2, YDJC, YLPM1, YPEL2, ZC3H14, ZC3HAV1L, ZCCHC2, ZCWPW1, ZDHHC21, ZFAND1, ZFAT, ZFHX4, ZFP14, ZFP3, ZFP64, ZIC4, ZKSCAN1, ZMAT2, ZMAT3, ZMAT4, ZMYM2, ZNF121, ZNF143, ZNF217, ZNF232, ZNF280D, ZNF3, ZNF331, ZNF366, ZNF385D, ZNF426, ZNF438, ZNF488, ZNF501, ZNF502, ZNF559, ZNF560, ZNF577, ZNF596, ZNF609, ZNF638, ZNF652, ZNF667, ZNF668, ZNF679, ZNF684, ZNF699, ZNF710, ZNF727, ZNF736, ZNF749, ZNF804B, ZNF835, ZNHIT6, ZNRF3, ZRANB2, ZSCAN21, ZWINT, ZYX
